Gene lists read by software from the paper's tables and supplementary files (Rummagene). Names were converted to human gene symbols, whatever the organism studied; row order is not kept.

Genes (8): CD86 FOS IL17A IL6 MMP13 SOX9 TBK1 TRAF6
Column: 12967_2025_7003_MOESM2_ESM.docx-2-Transcript

Paper: PMC12395874
